Paper: PMC12753296
Gene lists read by software from the paper's tables and supplementary files (Rummagene). Names were converted to human gene symbols, whatever the organism studied; row order is not kept.

Column: CCR3-14-e71739.nxml-TABLE_2-CLN_type
Genes (8): GRN, MFSD8, CLN5, PPT1, CLN3, CLN8, CLN6, TPP1
